Source: Rummagene, which extracts columns of genes from supplementary tables. Genes are given as human symbols even where the study used another organism, and not in the table's order.

Genes (12): MCTS2, INPP5F, GET1, PLAGL1, SNRPN, DIRAS3, PEG3, GRB10, NNAT, MEST, ZDBF2, MKRN3
Column: 13148_2016_215_MOESM2_ESM.xlsx-Sheet1-DMR

Paper: PMC4857248
